Paper: PMC9864289
Gene lists read by software from the paper's tables and supplementary files (Rummagene). Names were converted to human gene symbols, whatever the organism studied; row order is not kept.

Column: ijms-24-01343.nxml--Gene_ID
Caption: functions were categorized by the Database for Annotation, Visualization, and Integrated Discovery (DAVID) software (**Table 1**)  Categorization of genes associated with cell cycle and cell death using DAVIDUPF1BCL2MAP3K8TREX2TOP3APSMD9FGD1MICANME3ZFYVE27GREM1PNPLA6GALRASGRP1
Genes (14): GAL, TREX2, UPF1, TOP3A, NME3, GREM1, PNPLA6, MICA, PSMD9, RASGRP1, FGD1, MAP3K8, BCL2, ZFYVE27
